Paper: PMC9356036
Gene lists read by software from the paper's tables and supplementary files (Rummagene). Names were converted to human gene symbols, whatever the organism studied; row order is not kept.

Column: main.nxml--Short_name
Caption: and 105 proteins were downregulated. The selected proteins regulated by PAD are presented in **Table 6**  Selected differentially expressed proteins in duck liver caused by pantothenic acid deficiency (PAD)PYGLPGM1GYS2UGP2GPILDHBPCK1PDHBPDHA1GAPDHHKDC1PFKLDLDALDOBPGK1TPI1DLATPDHXALDH2LDHAHK2SCD1ACSF2ACSBG2ACOX2FADS2SCP2ME1SORBS2FABP7CPT1ACPT2ACADSACADMACADLACAT1ACSL1ACSL5HADHAHADHBECHS1ACAA2ALDH9A1ALDH7A1CRATGKNDUFS1NDUFB5NDUFV1NDUFA4NDUFS3UQCRFS1UQCRC1UQCRC2COX2ATP5F1BATP5HATP5C1ATP5A1ATP6V1B2SLC25A5ACO1FHIDH1MDH2
Genes (65): UQCRFS1, NDUFB5, HK2, PDHX, UQCRC1, ACO1, GYS2, ALDH7A1, FADS2, ALDH2, CPT2, FH, GAPDH, DLAT, TPI1, SCP2, PYGL, IDH1, PDHB, ACADS, ATP5F1C, ECHS1, ALDOB, ACSL1, HADHB, NDUFS1, ACADL, LDHA, ACAT1, ALDH9A1, HKDC1, PGK1, ACSL5, ATP6V1B2, FABP7, MDH2, MT-CO2, LDHB, UQCRC2, HADHA, COXFA4, GK, GPI, PGM1, ME1, PCK1, ATP5F1B, DLD, ACOX2, CPT1A, ACSBG2, ACAA2, NDUFS3, SCD, ATP5F1A, UGP2, SLC25A5, PDHA1, ACSF2, NDUFV1, ACADM, ATP5PD, SORBS2, PFKL, CRAT

Column: mmc1.docx-0-Short_name
Caption: Multimedia component 1
Genes (251): NDUFB5, AADAC, AHSG, PDIA4, HSP90AA1, GCLC, ALDH2, CNN3, DMGDH, NSFL1C, VDAC2, DLD, MAMDC4, ISOC1, GLDC, C3, TKT, YWHAE, PRKAR1A, FTMT, MTHFD1, UGP2, MDH1, PGD, DLAT, FGB, HSP90B1, PRDX1, ATP5PD, DHRS7, ACTN1, GAPDH, FADS2, GMPS, MT-CO2, SAMHD1, GSS, SULT1C3, COXFA4, HKDC1, LYZ, GUSB, PFKL, A2M, FLNB, TPI1, SPINK5, TTR, MIA3, ACSL1, FH, CBS, OGN, NNT, TGM3, GOT1, GLUL, SORBS2, HMGCS2, IDH1, FAH, PSAT1, HPD, NDUFS1, PPIP5K2, POR, SEC14L2, PDHB, SCCPDH, HSD17B12, ATP5F1A, ATP1A1, ABAT, PCK1, CHCHD2, YARS1, ATP5F1B, CYB5R2, SHMT1, ACOX2, ECHS1, VDAC1, SLC25A5, AOX1, ANXA6, CTSD, COL6A5, ME1, NIT2, SFXN1, AMACR, RGN, APOB, AASS, TFRC, GATM, AGXT2, ANXA13, NDUFV1, CCT5, GSR, SCFD1, ACOT1, ACAA2, C9, SQOR, ABCD3, DSTN, HAAO, TIMM21, PDK1, PAH, LDHB, DIAPH2, IL4I1, ATP5F1C, PHB2, HAL, GOT2, PDHA1, ALDH4A1, BCKDHA, PGK1, PEBP1, PYGL, ALDH1L2, DHFR, ALDH1A1, ACADS, NT5C3B, MDH2, FGA, RETSAT, GYS2, PCCB, ALDH7A1, ETNPPL, AS3MT, PHYHD1, GK, UQCRC1, LDHA, DCN, UQCRC2, RPL22L1, DCXR, ADK, NIPSNAP3A, XDH, PLIN2, ME2, IMMT, ATP6V1B2, GSTT4, SCP2, GPAM, KYNU, MAOA, ASPG, GCAT, ALDH9A1, ACAT1, INF2, UQCRFS1, HSPE1, ACAD9, HSPA8, HMGCL, LECT2, ACO1, ACSF2, ACADM, ORM1, UROC1, PCCA, TALDO1, HSD17B4, ETFDH, HMOX1, SLC25A3, GPT2, RPL7, CRAT, FABP7, GSTT1, UGT1A1, PAICS, DYNC1H1, SCD, GSTO1, CLYBL, NUP62CL, PSPH, GART, BUB3, ADSL, ALDH6A1, PTGR1, PPID, ACAD11, CYP1A1, HADHB, VIL1, H4C4, CHDH, SOD1, NDUFS3, NDRG1, CPT2, HSPA5, GDA, CPT1A, ACSBG2, C4A, COMT, PLS3, PGM1, MAT1A, AIFM1, ESD, CAT, ACSL5, FGG, MYO10, UGDH, RPN2, HBB, PPAT, ACADL, PDHX, TGM2, GSTK1, ACSM4, SQSTM1, GPI, SAA1, EEA1, HK2, ATIC, MAOB, MPST, RPN1, HPX, ALDOB, HMGCS1, AHCY, HADHA, PDLIM1, HSPD1, ABCC2, CTSB
